Paper: PMC6723140
Gene lists read by software from the paper's tables and supplementary files (Rummagene). Names were converted to human gene symbols, whatever the organism studied; row order is not kept.

Column: 2887.nxml--Gene_symbol
Caption: 0.1% markers of both pipelines (24 and 18 SNPs respectively), nine SNPs were overlapping (**Table 1**)  Candidate migration genes and protein products identified by both Stacks and Angsd. Chromosome number refers to Atlantic salmon genomeFXYD5AFLOT1PAQR6FFAR2PLECPCDHGA11ABCF3LSAMP
Genes (7): ABCF3, FFAR2, FLOT1, LSAMP, PAQR6, PCDHGA11, PLEC
